Paper: PMC3821560
Gene lists read by software from the paper's tables and supplementary files (Rummagene). Names were converted to human gene symbols, whatever the organism studied; row order is not kept.

Column: v1.xml-Table_1-Genes_regulated_by
Genes (10): CCN2, FGF2, MAP2K6, NFKB1, PRRX1, SMAD4, SMAD7, SRC, SYNPO, VEGFA
